Paper: PMC13754787
Gene lists read by software from the paper's tables and supplementary files (Rummagene). Names were converted to human gene symbols, whatever the organism studied; row order is not kept.

Column: 42003_2026_10698_MOESM2_ESM.pdf-2-CD5
Genes (21): CYB5R3 FKBP4 AUTS2 SLC2A5 LYNX1 TCIRG1 AK1 ZBTB17 SOX6 PRPH PRKCZ CHI3L2 HOXA5 EYA1 CAPS ARID1B MICAL3 MEIS2 FBXO44 TPI1 MROH6

Column: 42003_2026_10698_MOESM2_ESM.pdf-2-SOX6
Genes (16): PRPH ARID1B PRKCZ EYA1 LYNX1 CYB5R3 AUTS2 TCIRG1 MICAL3 MROH6 HOXA5 ZBTB17 FBXO44 SLC2A5 AK1 MEIS2

Column: 42003_2026_10698_MOESM4_ESM.xlsx-Supplementary_Data_1-Supplementary_Data_1_Genes_with_at_least_two_DMS_within_their_promoter_regions_in_our_XEN_model
Genes (1373): TAC3 ZNF529 HOXA6 SNED1 CCDC158 BCAP31 NKX2-2 COL4A6 CRIP3 HELT LONP2 HOXD4 ARHGEF33 GNAT2 ADAMTSL2 H4C4 MAGI2 NUP85 MAGEC3 LIMS1 PCDHGC4 SEMA4D PKNOX2 DRGX RAB27A HOXB6 NEIL1 HLCS PEG10 ABO CALCA KCNC4 NTNG1 SFMBT2 BEND4 COXFA4L2 PPM1F ITGAV IL36RN RIPK3 TET1 PFKFB4 WNT5B MRO DLL1 EPB41 ZFHX4 ARHGEF10 ADCY6 EVX2 NUP107 PUS3 SH3TC1 HSD3B7 SCNN1A FKBP4 GRAP2 FAM174B SPATA22 IQCE NFYC MEIS1 TAFA5 SH3KBP1 SEPTIN9 CADM1 CLDN2 KRT86 OOSP2 NTRK3 L1TD1 ASB18 STC2 ROBO1 RNF14 TLE4 PITX2 NFASC GLRA2 SPINK7 GRIK3 GSN TSTD1 UNC79 SMDT1 PTX3 GHR UROS SEMA7A PTK7 TOX2 HOXC11 FOXC2 ZFHX3 CALD1 ELMO1 ASAP1 AKT2 CELF6 PTPN7 CORT LIPG LTB4R CDIP1 FBXO44 PCYT1B PKD1L1 PIK3C2G TIFAB YWHAZ ELAVL4 ST8SIA3 NADK IGSF21 ARHGEF18 BHLHA15 AKAP13 SRD5A2 EMP2 POLG KBTBD13 MUC13 RS1 SLC20A2 H1-7 SEMA6D AMOT TRIOBP TTYH1 TANK EIF4E1B FGD1 PRUNE1 SETBP1 HOXB7 CERS2 CRTAC1 KCNMA1 PXDNL EYA2 FOXN4 TTC3 OLIG3 MGAT1 CCDC68 USH1G OLR1 PRKACB CRYAB CCKAR CD44 PCDHB15 IFT140 ASB11 MEST LSM2 CRLF1 STON2 PCSK1 KLF7 PTPN21 EYA1 DBX1 AQP1 CLVS2 NDST4 TNK2 TFIP11 NRXN3 OSTM1 ZBTB9 SYBU COL4A5 MAD2L2 MFSD8 NDRG4 KIAA2012 SOX14 HOXB13 COL5A2 MMP26 AHCYL1 IKZF4 TPH2 SYTL5 ADORA2A PTHLH GNS NELL2 TFAP2A MROH6 PRKCB EBF3 GRB14 LSAMP SNTG1 STMN2 NOL4 GPR12 HMGB2 RUNX1T1 TMEM59L GCNA COL12A1 CYP27A1 CNKSR2 CLVS1 PDE1A GRM3 OTOP2 HOXC4 GNG2 DNAJA4 TNS1 TMEM151B GPM6A PRSS16 SPATS2L ACVR1C LIMA1 CD28 SP9 FGF23 RFX4 VPS51 MEF2C USP16 NEK6 VCAN SLC12A5 SCAF11 UBR4 ZIC1 LRRTM2 EN1 NRXN1 PCSK1N AFF2 OIT3 ACSBG1 ARPP21 VAX1 PTPRB SF3B1 TNFRSF17 NPAS3 FBXL7 C2CD2 ITGB7 BAG6 HBB KIF1B HVCN1 ASXL3 MCF2 DEFB136 HES5 ASIC1 ATP5MC2 VPS13D GBX1 SLC26A7 DAPK1 CACNA1G SGIP1 PTPRZ1 EVX1 TTC39A TGFBR3 CSMD3 MGAT4B KLHL13 GRIP1 ARHGAP6 BAIAP2L2 MECOM KCNA7 LRFN5 CPLX2 RUNX3 PIK3CD CASS4 R3HDM2 LMOD2 ATP13A2 HES2 C11orf87 KNTC1 INTS10 CPNE9 ARID1B NEB GABRB3 SEC22A CTNNA1 DYRK1B FOXP1 RFPL4B PNPLA4 IL17D ADGRL2 TTLL4 GABRA5 LSP1 SCARA5 KRT40 PRPH HSD11B1 ABCC9 MAPK4 WHR1 CDIN1 MMP23B INSM1 LARGE1 TMEM182 FOXB1 PRKCH CYLD CACNA1E CLDN34 ARHGEF2 EIF4E3 MACROH2A2 TLL1 DRC11 SATB1 OTX1 WWP2 FAM181A SHISA6 RARA BTG4 SLC4A8 OPCML C12orf56 LRCH2 HOXD9 TIPE3 DCDC2C ZSCAN30 PAX9 CLDN14 BCL7B CRTC3 TWIST1 RAPGEF5 LEMD1 ASCL1 TNFSF4 WHRN SLC39A5 KCNAB2 TEX13B C8orf34 ATF7IP NINJ2 ZEB2 KCTD1 GPR4 SMG9 GPM6B EFEMP2 PNMT TNXB ZNF423 TFEC ABCG8 ZNF300 CERKL VAT1 LYNX1 KCNK10 APPL2 RSPO3 POU4F1 UBR5 SFRP5 MICAL3 HPS5 LEPROTL1 FEV PLOD3 ERAS WEE1 LIN28A TMTC1 APC2 TSGA10IP TAB2 GATA3 ADGRG2 PAX1 PPP2R2B DGKZ DOCK8 ASGR1 CDH8 OXA1L PANX2 TYRP1 USP21 TLR1 SLC38A5 NLGN2 FAM234A MSX1 SOSTDC1 EPHA1 TTN GPR84 CUL2 STXBP5L KIAA1217 ZNF513 ANK1 ATP9A DGKG LRRFIP1 TGIF1 SRCIN1 SLC45A1 DLG4 BMX CTNNA2 ZFAND1 MIB2 SMARCA4 FDFT1 CHTOP VGLL4 GNAS OTP HOXD8 WFDC13 TBR1 HOXC6 FLII FAM180A KCTD15 MAB21L1 TFDP2 PARVB KRT1 SEC31A TTC1 NPL SLC30A3 RAB41 WDFY4 SLC4A10 MAP3K7CL ZBTB18 GRIA3 NRG1 MATN2 SALL4 GHRL SLC6A1 CELF2 HAPLN2 LRBA LHX2 TBX18 CCHCR1 ATF2 ANK2 PDE6B HHEX NEUROD2 LRRN3 HOXB8 ABTB3 STAR PLEKHG3 SELENBP1 TENM4 DDX39B SH2B3 GDPD2 VARS2 MEIS2 CREM LRRC7 TUBGCP3 GREM1 NR4A1 PCDH7 RIMS2 URGCP IAH1 TMEM171 SLC41A3 TNIP1 APBB1 MYOG NEFM GABBR2 SLITRK1 PGCKA1 ZIM2 VANGL2 PLCH2 DLG1 FBN2 WNT5A GFI1 ITGB4 SLAIN1 RAB11FIP3 AGAP2 ERBB4 RAB37 SLC24A5 DDAH2 CIB4 KCNJ4 OLFM1 PHF21B DLX5 TPI1 TMEM190 MFSD6 MYO7A RNF13 MYLK LDB3 NEUROD1 PVALB CADPS ZNF268 CERS5 NDC80 GPRC5C COL23A1 LRRC47 SIAH3 FHAD1 NKX2-4 WRN COL16A1 CDYL EFCAB5 KCNA1 ANK3 CACNB4 AZU1 SAXO1 FSTL4 PRPS2 SBF2 GFI1B SCN8A EPHB1 ORC4 BDNF CASR DCAF8L2 IGSF9B SPARCL1 CTBP2 SPAG7 TMEM68 FHL1 OXTR OTX2 SP110 FAM133B RYR3 SEL1L3 ALDOA PDE10A ZBTB17 CMTM3 ADGRB1 DIO3 ADAMTSL1 IRF9 DLG2 ASB14 RGS3 ATP6V0A4 ACR FCRL1 IDI2 ST8SIA5 NCALD HOXD10 GLI2 RARB TAMALIN DNAAF6 ANGPT2 PRDM8 LPAR6 ADAMTS5 GRIN2A PROX1 VAV3 METTL24 CLDN24 SLC10A5 ZPLD1 FAM133A KCNMB3 MANSC1 ARHGAP15 GATA4 GRM8 USP11 ARHGEF4 NECAP2 NSG1 NR2C2 LORICRIN C10orf71 POLR1C SLC52A2 KCNB1 SPOCK2 DAB1 LTBP4 SRPK3 SF1 MYPN SERPINB5 NACA2 MC4R PMEPA1 RFX8 WNT3 COL18A1 HOXB4 DLX1 ELAPOR1 SH3BGR DDX25 TRAF2 TCEAL4 HOXB1 SCHIP1 LGR6 KIFC3 TCF4 STX19 WDCP MARK2 MAP7D2 ARMC9 SDS ANKRD34B CHD8 BARHL2 EXOC4 MBNL1 SALL3 PTK2 PLEKHA6 BCAR3 ADA2 GABRA1 NT5C2 CLDN5 ALX3 CACNB2 ZNF366 PIWIL1 ZNF362 MCF2L WIF1 ACD TPM1 SOX10 LIN28B SIGIRR BEND2 TRPM3 MAB21L3 PCDH19 PASK FAM181B L1CAM HOXA9 EIF4G1 SALL2 PCDH10 EPB41L1 FNDC3B AMER3 NFE2L1 LMF1 PIWIL4 GPR45 CDC26 KRTCAP3 LRFN2 RAB3IL1 ADGRA2 HOXA3 MDGA1 GABRB1 WNK1 ABCC10 CASQ1 FXYD7 EGR3 CEP131 CDH13 SIX6 IRAG2 CACNA2D2 SYT6 IGF2BP3 POMT1 SATB2 CD19 KCNA6 GPR68 NOVA1 HOXC9 JAML ATG4D CSMD2 PRR5L GALNT16 DMD HOXA7 NHLH1 TLN2 SYNE1 RGMA PPFIA2 ADRB3 KCNIP4 DUSP19 GPR35 PSME3IP1 KRTAP11-1 POU2AF3 IKZF1 DIO2 HPCA GRM4 RBMXL2 LAMA4 ZNF106 VSX2 NPR3 SETD5 OPA3 HOXA5 HOXA10 FKBP1B SOX5 LTC4S AK1 MMP2 TTC21B FAM120B INSL6 WT1 SUN1 TTC34 PRKCZ RHOT1 P2RY12 SHKBP1 UBXN6 CEP295 PAX6 HOXA1 ITPRID1 IPO5 HDAC9 OR4K1 MMP12 DENND4C PTPA NKX1-1 TRPC3 EFNB1 HEY1 IL23R HBD TMC6 TMEM132E OR6K3 CXCR2 TNC IRX4 SLAMF8 FLRT2 CD5 SMARCB1 PHOX2B RRAS2 ESR1 HOXC8 TSHZ3 OXR1 AKAP6 ZNF57 C14orf39 CCDC141 ESX1 ADAM32 TLR8 DXO PADI6 TMT1A MYL11 CRH SEZ6 ALX1 IGF2 MSR1 CATSPER2 AMBRA1 TCEAL5 CHI3L2 PAX7 MAST4 ZNF329 SLC48A1 KCND3 CNTN1 FGF1 SYN1 EGLN3 STAU2 CENPS TMEFF2 SGCD ANLN NEFH EMILIN3 CCND2 ZNF711 FOXP2 ZNF536 ANXA6 IRGC FAM9B NRN1 AXIN2 BATF2 CENPS-CORT FLVCR2 TENM1 NTM HGF C1orf54 CYP26A1 CDX1 ZNF23 UNCX CAPN3 CNOT4 PDE4C TAF2 TCF21 HIPK1 RSPO2 ZSCAN10 RASGRF1 BMP4 CBLN1 TMC1 GIMAP7 MAP3K9 ANO2 NDUFA13 TBC1D14 FADS6 CFAP74 PIANP M1AP PRDM16 NTRK2 PLCZ1 COL24A1 TKTL1 JAKMIP3 LDHAL6A BCR PRIMA1 ZNF273 PALM3 PLA2G1B RAB33A FOXL1 TENM3 LIPF FDCSP P2RY10 SSPN SGK2 IGF2BP1 PLAGL1 PDE4D CKAP5 CCDC178 CADM3 LMO1 IL4I1 DCC GALNT11 SARM1 GSX1 CNIH3 KCND1 TIAM2 C7 C3orf62 CHRM2 DLC1 TENM2 ZBTB20 WFIKKN2 HNF4G HIC1 SLIT3 C2 GDF10 KRT19 CPT1A CDX2 MYSM1 VANGL1 SPINT1 CNOT11 ST18 MMP24 TRIM71 ALDH1L2 ADAMTS20 PRKAR1B PPP1R18 COL11A2 GOLPH3L GLDC DDHD2 MPPED2 EPB41L3 DOK7 KCNK2 C3 FABP9 LCAT GNA13 DIPK2B PCDHGC3 UBFD1 EXPH5 CFLAR PDZD4 TNFSF13 AS3MT CELF3 PTX4 HDLBP BTBD10 PKDCC PYCARD PAX5 TTC7B DNAJC6 CRHBP CRYBB1 BHLHE22 MAP4K2 RBP7 PLIN5 PIPOX ACSS3 ZNF398 CD81 CDK5R1 BAIAP3 CATSPERE DTNA ZNF185 HMX3 SH3D19 PRRX1 STRA6 ITPKB SCML2 ZNF710 TRPV2 FOXG1 MESP2 EVA1A GPR85 KLHL23 PHLDB2 WNT6 CTNNBIP1 NOX3 ARHGAP24 BEX5 SLITRK3 RRAD WNT10A HDX MTUS1 ADGRB2 NHSL1 BSCL2 NBEA KIAA0408 GDNF AHCYL2 RAPGEF2 DMRTA2 KCNK9 LRGUK GRIN3A PTF1A NUP62CL RUBCNL SKOR2 TAAR2 KCNQ1 RIIAD1 NLGN1 SLC5A7 SCNN1B FSBP GPC3 FGD4 F10 KCNH2 ST6GAL1 DOCK10 BRDT ITPR1 IFNG BLTP1 SCARF2 PTH1R EBF2 PTPRD SHROOM4 DNAH14 SLC6A9 C2CD5 RPGRIP1 PIK3R1 SALL1 MRTFB TRHR IQSEC2 DLGAP1 AP2A2 HOXD11 MTSS1 RACGAP1 SRPX ZNF875 ARHGEF25 PRC1 CNN1 LIF SPI1 NTF3 PAPOLB PARP15 SCMH1 ZIC3 ATP6AP1 TMEM215 UTRN ARHGAP9 HADH NPLOC4 CDC25C RRP15 HOXD12 SPIN2A APOL2 MACF1 NEUROG3 DLGAP2 GRAMD1B CYB5R3 HBS1L UBIAD1 WDR64 CNR1 FAM107B SMIM19 RHBDL2 LHX6 TMEM151A AOPEP ABI3BP SIX3 MOV10L1 FGF12 POSTN CELSR1 NOX4 CDH20 DNAI4 ABCG2 TAS2R5 ELF5 TMEM201 KAT14 HS6ST2 TCIRG1 PDGFB IPCEF1 CACNA1D TXLNB NCAM1 DLX6 KLHL34 KLF8 MATK ST8SIA1 ATP2C1 CELF4 HRK KIRREL3 MEX3D NFIA TLX1 EIF4G2 MTA3 PAAF1 LGALS2 PDZRN3 SLC35E3 TBX2 PAM PPP1R12A SCRT2 ESRRG HOXB3 DPP10 DHX37 GAD2 KCNQ4 NKX6-1 COQ10A HOXA11 CCDC62 IQCJ-SCHIP1 CARD8 ZC3H12C GATAD2A PAK6 LHX1 TRIM13 NR2E1 VCAM1 ATRX RGS14 PPP1CC DRC2 EIF4ENIF1 NCKAP5 GPC4 RUNX2 SATL1 C2orf80 RBMS1 ARX ACOT7 HOXB2 RHOA SYT1 ZBTB38 CPEB1 RAPGEFL1 CCDC85C STX3 ASIC4 S100G KLHL15 AGMO INSC C7orf57 CT45A10 MSMB ITIH5 USP6NL THSD1 BCOR PDPN OR10D3 SPON1 POU3F3 RBM10 SDSL TAF7L ERCC5 SPART ANKMY1 CHST9 MYO1C SLC1A6 LBX1 SH3BP4 CTNND2 GRIK1 VOPP1 PLXNA4 CDK14 MLIP PTPN5 C2orf42 CYB5R2 NHS ASCL2 EMX2 KCTD8 RIPOR2 AUTS2 LIN7A TBCD BOLL CCDC88B TAL1 MID1 LY6G5B RASSF8 BARHL1 ACIN1 STK33 IL21R SASH3 RELN LCP1 PAX8 PRRG1 SF3B3 KLHL14 C1QL2 KRT8 RAPGEF4 MED16 FGF13 ABCD1 SSR1 ANKS1B RPS6KA1 KCNH7 CLP1 VGF NYX MYL3 TLX3 CRYGC TRPM1 RTN1 ASIC3 PGAP4 TIAM1 CPLANE1 HMGCL FBXL22 COL1A1 CAPS FOXL2NB SPATA13 CHD5 HOXA2 POU3F4 CAMK2B HLX SPG7 ACVRL1 CDKAL1 RD3L NXPH1 KIAA0319L HCAR1 HOXA4 SLC24A1 CDC25B TPD52L1 HNRNPLL PRKG1 NSD1 GPER1 SOX6 GRHL2 GOLGA3 TM6SF1 HAND2 FKBP11 GFRA1 SUN3 PLPPR2 MS4A3 RAB1B ZC3H12D PDE1C TMEM255A FGFR2 HSF5 AVIL TIMD4 PAK3 PAX3 BEGAIN FLI1 EFCAB3 LCE6A CIDEC NFIB CAMTA1 CYP2W1 BACH1 LMO3 CMTM2 SLA ST6GALNAC5 DCDC2 FER1L5 RXRG CNOT10 GAS1 RAPGEF1 PRDM13 C1QTNF7 GDI1 SORL1 SLC2A5 FOXK1 GNB3 ACSM3 RBM47 CES4A MYOM1 MUC15 FABP2 HENMT1 HDAC3 ESPNL HSF4 ALX4 BRD2 SMAD4 CFAP44 PHF8 BAZ2B PAX2 CLEC2D PLBD1 EN2 HTR2C TOP6BL ADAM12 TLR2 TH PABPC4 RING1 ZIC4 MALRD1 FGF14 FOXF1 AGT OVOL1 GJC1 FEZF2 NAV3 ISL2 AQP2 HOXD3

Column: 42003_2026_10698_MOESM6_ESM.xlsx-Supplementary_Data_3-Supplementary_Data_3_Genes_with_at_least_two_DMS_within_their_promoter_regions_in_the_AURORA_US_cohort
Genes (2283): CLU UBXN11 NONO ADCYAP1 SYT17 TNFAIP3 TNNC2 UROC1 BMPR1B NPSR1 CIZ1 RIN3 ALG9 CTNNA1 TRABD2A DUSP14 KIFC3 CD28 CPLX2 BHLHA15 GDPD3 ITM2C FREM1 NEIL1 ADGRG6 B3GNT3 CRACD SP110 GIGYF2 PGA5 DNAH1 DNAH8 TXLNG MIF4GD DLK1 ITPRIPL1 KSR1 UBA3 LOXL1 SCG5 ABCA2 ADSS1 PCDHGA6 CASR MAFK DSCAM S100A2 NRIP2 KRT9 SLC45A1 SLCO2B1 ARID1B ZC3HAV1 CEACAM21 MYLK3 FAM107A HIBADH FGFR4 NAA38 ADORA2A PLOD2 DNAJB8 MAP1LC3B SARDH MARVELD2 EFS GPR162 CLK3 COG5 SELENOP EPHB2 HSPG2 GIMAP5 ZNF280D TRIM8 FASTK PHF3 DPYSL4 DHPS SETD1A COMT FOLR2 ABR ARHGAP18 CBFA2T3 CYP4B1 TSSC4 ZNF696 SLC15A4 EIF2D DGKI MAD1L1 CFLAR ALDH1A2 RAB34 ODF1 SLC22A11 ACSF2 REV1 GRIN2A TNFRSF8 LCTL GATA3 GRK6 ATP2A2 RGS14 NBL1 PLK2 SPNS3 PLEKHG5 CCN2 LPIN3 AKAP1 FSCN1 KIFC2 VOPP1 ERF AUTS2 PSTPIP2 CYP20A1 BCKDK PLCG2 CERKL TAFA4 FAIM2 TOX2 RASAL3 STPG1 IKBKB KIAA0930 NDUFS2 ZPBP2 ADHFE1 TERT CFAP61 PRM3 GTF2H4 SPATA2 TLE2 HOXB7 TBC1D24 LRRC75A ATP6V0A1 POR GINS3 ACSL1 ABCG8 MANBAL HDHD5 PSORS1C1 SLC25A29 LRRC49 DNAJC8 LUZP2 KLF1 NEK6 TTLL3 RHBDL2 MMP21 NLRP5 TSSK6 PTPRN BANP ANKRD16 SLC2A4RG ABRAXAS1 TMEM63C TMEM167B NMT1 RLBP1 RNF166 VWA3A HOXA2 TMEM201 NEURL1 LILRB5 AANAT GHRH CACNG2 THBS3 DRC1 DDX31 IRAK3 KLHL17 SCAP SLC4A1 BACH1 GRM4 CASP14 CPLX3 SLC34A2 TSC22D3 S100A8 OPRK1 HMCN1 IL36RN KANSL3 RPS6KB2 HOXA5 ARMC3 ANKRD22 CAPZB ANKRD30B LTBR DEFB124 CELF1 SNRPE CCDC85C LUC7L USP47 SVIL KCNA7 PARD6B LYSMD4 C16orf89 ULK1 RTP2 ZNF205 DMD KCNMB3 CCKBR TEX28 ITGA3 CAPN14 NFIC INTS11 DYM RAB11FIP3 JUP RAB37 MARCHF11 TUG1 P4HA2 MGRN1 AAR2 VPS13D RNF32 CHADL AGO2 TTLL10 ZSCAN18 AP3S2 SLC44A2 AVPR1A SLF1 GARIN5B KLK13 FBLN7 HMGA2 OGT RIC8A NHSL2 STAG3 SLC5A2 RNF6 BECN1 IL34 DPEP1 AP2S1 USP5 MYRFL SLC4A8 ICMT IRF8 CD2 XPO6 FOSL2 TLE1 M1AP TMEM63A EEF1D SIGLEC14 MSANTD4 PPP1R27 ZNF711 GTPBP3 DOK4 IL6 GRM7 ESRP2 BMP4 FEZF1 EPHA2 ST6GAL1 GALNT9 TAF4B TOGARAM2 TK2 RHOC CALD1 LMNTD1 LMTK3 MEFV IL32 SBNO2 GREB1 ENOSF1 FOXO1 STK17B SMARCAL1 CARNS1 ICA1L KRT7 KAZN SLC35G2 COMMD5 RPL22 TPTE C1QTNF8 ANK1 SLAIN1 RASGRP1 SLC13A3 TNFRSF12A DCLK3 RANGRF FBXL20 KRT40 FAM168A TINAGL1 ZNF804B USP43 GPD2 LYPD1 EIF4B WNT2B MYO15B RBFOX1 SLC25A37 ASCL2 GADL1 SEMA4C CARD14 SSMEM1 B4GALT7 FAM20C ADGRD1 NMD3 SPTBN2 OSCP1 TNRC6A OLIG2 KLK11 ADAMTS8 ZFYVE26 BTD ST3GAL4 MTFR1L PRKCZ LYZL4 HSPB7 PDE1B IQANK1 TFDP1 PTPRH CYTH1 CYP4F12 CCDC40 COX6B2 METTL9 OBSCN MYO18A CDC14B OR2B11 FGF13 RPS6KA6 MMP14 ATP8B4 IL20RA SLC2A14 IFNGR2 KIAA1217 RANBP17 CACNA1G CRIM1 CSTPP1 MATN2 FAM135B CEP104 GORASP2 PHLDB1 MRPL2 GDNF UQCC5 BRCA1 RD3 CNOT2 SRPX RARA AP3M2 MYOG MGP SRGAP3 ZNF140 RPL36A CD151 C5orf63 ITGA5 CCDC136 CTLA4 FXYD2 BCAS1 TIGIT EPS8 PDLIM5 TJP3 FAM50B ALDH3B1 CYTL1 MICAL1 SLC39A2 EIPR1 CACNA2D2 MORC2 PRR7 KRT18 CCNP PRSS54 ITPRIPL2 KIF25 NKAP HK3 MRTFA EOLA2 ASRGL1 KCNQ1 AP5B1 TENM4 TSC2 FLVCR2 GLOD4 GPR161 CCR2 SLC6A13 PLA2G6 FBXO21 TRIM29 OSGIN2 WDR90 CARD10 NKX2-1 ABAT TXNRD3 CAPN10 LCK CCN4 ARAP1 RERG ITGB1BP1 SNX21 DOCK2 FAP TGIF1 CASQ1 BPIFA1 PHACTR2 TBC1D21 MAP3K6 RHOH DUS1L ADTRP TMC8 TRIML2 UBE2O RAD51B GSTP1 FAM240C EIF3L DMTN NIPA2 CHST14 USP54 NFIA IGF2R CA1 NGEF ADGRG1 C5orf58 DLG2 SERPINF1 AFMID SBK2 C11orf86 CHDH RABGAP1L SHISA5 ATP11A VTN LMTK1 TNS2 CARD9 PCDHGA11 LMAN1L ADARB2 CLDN10 SMIM22 AOC1 PRKCH BTK OCSTAMP GBP4 SMARCD2 STRIP2 HCAR1 CHI3L2 PIGH CD93 DGKH GRIP2 GAL USP39 GTF2B ITGAM EFNB1 SUV39H1 EPM2A WDR44 LZTFL1 GALR2 IFITM1 CNTNAP2 RUNX1 PDZD11 GABRA2 ZBED3 PEX5L PXN INO80C TCL1B MAP4K2 MUS81 PPP1R16A SEL1L DAW1 CADPS CYFIP2 ACE ACACA CALHM3 GLA MNMIP1 UCHL3 MRGPRG PPP2R5A TPRG1 MTA1 DAB2IP CTNND1 TPRA1 VAC14 SRC PCDHGA7 VSTM4 MIP CD9 CRNKL1 SHROOM3 GCNT2 RTCB CSNK1G3 TOLLIP CRAT TMEM185A PACS2 SORT1 SLX9 RAP1A SHROOM1 ANK2 MN1 CALML4 ZNF784 E2F4 ANKMY1 TMEM265 PRR23E NUP210 CDC42EP2 B2M SPEG IQGAP3 PSMB8 VPS4A SLC7A7 AMPD2 DBNDD1 DMAC2 CDC50B ACTA2 AMPH CDK2AP1 DNMT3L ADCY4 ZBTB17 MYO5B CFAP410 CBFA2T2 SRMS RIMBP2 MC2R PEX7 RTKN TTLL2 ARHGDIB DUSP2 OXCT1 PCDHB15 DEGS2 HSPB6 TMEM91 NYAP1 CDH5 PHF7 HHATL KCNK9 ATP13A3 SLCO4A1 DLGAP1 RFPL2 GNAS ZFTRAF1 PSTPIP1 C19orf67 FUT3 DIDO1 BGN RNF111 TBX10 TUBA1C PYGB SLC12A9 MUC5B EFHD1 ADAD2 HSD17B2 TTC34 SDHB IYD SYNE1 GALNTL6 RPL3L PWWP3A LHX3 FGF11 FBXL6 TNS1 DEPDC1 NKX6-3 GPER1 LAMA5 EYA1 INSYN2B PCDH10 PAX4 SLC25A25 ELFN1 CPSF4L AJUBA HEXD MED24 PDXK ETV4 MFN1 DALRD3 PVALB CHAD VGLL4 MCF2L GREP1 RPUSD1 LRRC27 ABHD10 SYN3 AKAP13 TMEM204 SYNPO KLHDC7B RAB15 LMBR1L ARFRP1 ITIH4 KCNS1 RASAL1 SHTN1 EMC8 TCF7L2 PTPRO KCNA2 CACNA1A GAL3ST1 RGS3 GPR55 KRT15 ASAP1 IGF2BP3 ZNF135 FST SPMIP8 VWCE NIPAL3 MPC1 KCNJ1 DACH2 PERM1 NRBP2 PIANP ANKRD17 RTEL1 MAP1B TMEM94 NTN1 RCAN1 CDC42EP1 COPS4 CLEC2D AP1G1 HOXA10 TCIRG1 PVALEF CPS1 ABCC8 ADCY9 PLCH2 TATDN3 TSPAN31 DAZAP1 CABP4 EPB41L2 SSUH2 HHLA2 SIGIRR KIAA0040 CUL4B HMOX1 CTSG MAP3K7CL LGR4 AGAP3 MKLN1 PLCB4 SMPD3 CEP78 METRN EXOG RNF207 CCK RAB44 NCK1 ARFGAP3 SOX10 KCNIP4 TP53I3 SOX11 SARM1 SREBF1 AMZ1 CD82 MTMR11 ARMC5 CDC42 FLI1 RLIM ZIC4 RCAN3 ANKS1B DCT ACSF3 LRRC8C CCDC154 ADIRF CTPS1 MATN4 PLA1A CXCL2 PRELP SLC44A3 PDE4C PDZRN3 IFT38 TRRAP ZNF579 ARHGEF38 LINGO1 GPR50 CREBBP CFAP92 ZFTA ZMIZ1 BCAP31 XRCC3 LAX1 FAM180A IKBKG LCP1 PIK3R1 C3orf49 TTYH1 ACTG2 LAIR1 FTSJ3 FKBP11 TAF1 ARHGAP26 DNAH2 RTN1 NAPRT GUCA1A ARHGEF3 RAI14 INAVA WDTC1 AQP5 PRSS38 EIF4E3 PPP1R18 FOXN3 NDUFV1 DDX24 ARRDC5 CPB2 MYH3 B3GALNT1 ATP1A4 NARF OLFML3 KMT5A PHF24 PRDM1 ARHGEF9 CLIP1 GRHL3 ZNF595 GGA2 PAQR6 EIF4G3 VPS53 FA2H YRDC DDIT4L UBE2V1 SLC51A TBC1D32 ARL6IP4 GATD1 EDIL3 ZIC3 ANKRD9 TRAPPC3 PPP1R13B CREB5 FLT1 CRYAB TCEA2 CTNNA2 PMEL ASB15 MTHFSD XRCC5 PMP22 BRSK2 NTF3 PRRG2 LRFN5 CDCA3 ZNF395 TRIM34 TPO PMEPA1 ATP6AP1 MCTP2 TNIP3 DPH1 CAMK2B WBP1L RAET1E OTUD3 GDPD5 BIK LCAT SH3TC1 GRIK4 RASSF2 ITFG2 CATSPERQ MMP28 HACL2 EVI5L DST TNFRSF10A ADRA1D MAP7 SLC20A2 RAX2 ADGRE1 PCDHGA8 SMG6 FBXO24 MIA2 PIK3R5 ARHGAP24 CDC42BPA MKS1 MFN2 TENM3 LGALS3BP CCDC177 SH2D4B MYO1A TGFB3 MAPKAP1 PCDHB12 VSTM1 ANKRD55 SETMAR GPT CAMKK1 CALN1 CLNK ABCG1 CCL13 CCR10 PITX1 LGI4 RAB26 NKX1-1 CSAD ZNF593 SNX12 MDFI VIPR2 SYTL1 BNC2 CNKSR3 B9D1 RIPOR1 A2M CDC25B IMP3 STRBP SH3BP1 ENDOG SIT1 BTBD2 ABCD1 ZBTB38 BOLL KRT80 RPA1 IDUA NABP2 PRSS51 USP29 KCNJ15 VSIG10 SORD PPL TECTA SCN4A C4BPA ASB2 MATCAP2 TFAP2E SPON2 CDIN1 CD81 SYCP2 MRPL23 CPM SUSD6 KIR2DL4 AVPR2 LDB3 SMTNL2 FFAR2 HSPA4L LRRC8E FAM181A CHODL TGM1 DEFB121 CEACAM1 TXK CABYR SLC49A3 RDH10 ARRB2 SPPL2B WNT10A PEX3 TPCN1 CHST1 ZNRF4 PNKD RHOBTB1 RAB5C ACAP3 CABLES1 TAFA5 VIM MIDEAS WDR24 KRT5 SIGLEC15 ENTR1 GPR146 NCAN SNRPD1 CCDC88C SGK2 ESPNL ME3 SCAMP4 SYNGR2 PAQR7 KLC1 SLC35C1 CD5 SH3KBP1 PTPA NUCLEOLIN TKTL1 FXYD7 PCDHGB6 DEFB115 SOX6 CNKSR2 CYREN LORICRIN CXCR6 TPM2 NEDD4 OBSL1 PDLIM7 EPHA1 OLR1 SORL1 LHFPL2 FAM163B TMTC1 IL3 HSPA2 SDC4 ASPG PPCDC CCDC9B TAAR6 MROH6 ANKRD28 MKRN2OS GNA12 SGK1 HDAC11 THEMIS DCSTAMP HLA-F GIGYF1 ACOT7 CABP2 TMEM275 MYO1D HDAC5 NPEPL1 ADAM8 ZBTB20 TECPR1 SHANK3 PDLIM4 DDX4 SMARCD3 GLT6D1 FNDC11 ASGR1 RNF39 DRC4 EXOC3L1 NLRP8 UHRF1 GDE1 APOBEC2 RPS6KA1 CSF1R NCAM1 TTYH2 SLC6A9 CCDC68 TMEM216 TMEM101 MYO7B MRGPRE TXNRD2 C1orf52 MS4A3 PRPSAP2 EDN2 PDE6B SHD WIPF1 TCERG1L SAMD11 SND1 AFAP1L1 PDK3 FABP7 LMAN2 PHF2 DNHD1 CA10 LOXL3 JAK3 LILRA1 C10orf95 MTSS2 CYP11A1 ST7 PCDHGB1 PCDHB8 RPL10 BTF3 METRNL HSPB8 TRAK1 PCDHGB3 ABCB9 ZMYND8 PDE2A FMN1 NME2 BCL7B ADAP1 FGF6 LCNL1 NHLRC1 SMARCD1 GLDC SATL1 LIMS2 RIPOR2 PDE4D TSPAN4 SLC27A6 ATP1B1 BRCA2 MLX BTBD18 RARRES1 MIEF1 NAF1 PGLYRP3 BRICD5 HSPB3 SPRED2 PRDM8 A4GALT TRIM11 NT5DC4 CCDC33 TOP6BL EIF4G1 GRIN1 TP63 NXPE2 C1QTNF4 RFLNA WNT5B BACE1 SAT1 PDXP PTGR2 PRAME CLPB PROX1 FBXL5 EMILIN2 SRL ECEL1 CFAP68 ECE1 DNAJA4 RPLP2 MIS18BP1 HAUS6 SPSB1 ULK2 C11orf52 RWDD2B MICAL3 TRIP6 CABLES2 STOM CDH8 NCOR2 TNNT3 APOBEC3A TNK1 DEFB116 TBX3 ZNF19 SCRN1 PUS3 RIOK2 CCP110 ADGRB2 CFAP36 LRCOL1 CYP2E1 SIPA1 NSUN4 ENDOV PRKAG2 FAM193B GABRA1 ALDH1A3 CACNA2D4 EPS8L1 LY6D GCC1 SLC1A6 SEPTIN8 VWA5B1 ATP10A TMEM131L LMO7 NR1H3 OSCAR NLRP4 PRICKLE4 NISCH SEC23B TMEM238L NT5DC2 UAP1L1 ITPR1 RALGAPA2 DOCK9 TTLL4 CFAP46 NDRG1 PKMYT1 SUPT7L PDCD4 AK1 TRAPPC9 RPN1 MYO18B TANGO6 GRB14 ARRB1 S100A1 GCKR LYNX1 TOX ZAP70 ACAP1 BDKRB1 BOK PALM MGMT SLC2A5 SORCS1 SUMO3 OR8G1 UACA NOSIP POLA2 APBB2 ASIC1 SYTL4 CDC25C GRB10 PHKG1 CLUH TUBGCP2 KRT8 IFFO1 CORO1C OSBP2 KLC4 CHN1 MAP2K6 FARP2 ENGASE PLCE1 ZIC1 CLEC3A TESC PPP2R5C FBXO44 SPEM2 DTX3 NETO1 PDIA5 FAAP20 HMCN2 RYBP DUSP16 BACH2 RAB5A PLXDC1 PCSK2 NDUFS8 MYL3 RRM1 SNCA GSN QRFPR TRIP4 ZBTB47 MAP2K3 TREML4 RPH3AL ESM1 EZR FAM13A IL17RC ALAS1 ZFHX4 MAU2 POLD3 ANKRD11 ELANE MLF2 MLPH GAS7 TNXB DYNLL1 XXYLT1 SULF1 COASY ENTPD8 PAPLN LIMS1 ADA CAMK1G C10orf71 SYT15 TAFA3 YTHDC1 TMC4 ERC2 CORO7 RBM20 TCEA1 RXRA USP21 OR10AD1 INF2 AKR1B1 ZC3H12D BAIAP3 YWHAZ POLR2L CACUL1 SKAP1 IBA57 CFL1 STYXL2 L3MBTL1 HMGN2 TMED1 CEACAM7 CRYBA4 SYT5 SDC2 MGAT3 CRP SH2D3C CA9 JAKMIP2 RHOBTB2 NOTCH4 ANKUB1 TM4SF4 ZNF219 CCND2 LAMB3 RNF223 ETS1 FAM3A CAPS APBA2 LFNG ELP6 ELK4 IL15RA FAH NUMA1 IL4R PCDH1 GFAP OCLN MSL3 ANKRD23 FILIP1L DIRAS3 ATP2B3 HSP90AA1 KRTAP24-1 MTCP1 GLB1L SERPINA1 DCAF4 SRP68 ACSL6 ATP8B3 ZNF418 ACTR3C THY1 IGSF9 CD177 ERC1 TP53AIP1 PDLIM1 AIFM3 TTC7B C22orf31 FBXO22 PGM1 SOD3 PPP1R26 LOXHD1 RIN2 ZNF776 BCL9L BPIFB6 SLC27A3 TPI1 TANGO2 CD34 TNFAIP8 SLC11A1 CALB1 PAX8 PLXNB1 MAGT1 STUB1 MB PPP2R3A CSDC2 AMIGO3 KIF2B MARS1 SMIM24 BRPF1 EN2 DGKA NTM SAV1 IGF1R AHNAK SHISAL1 SLITRK3 COLQ LIMCH1 SPG11 NEURL3 RSPH3 HLA-DMB TM9SF4 TPM4 FAM167B SPIRE2 PFKP MMP19 TAB1 MEIS2 RALA ELAVL4 THEMIS2 MAST2 GRAMD2B LTBP1 COTL1 RBM3 OAS2 COL12A1 ODF4 PIGS RPH3A CALCB ZACN MAMLD1 LYPD3 ABCB7 CDH18 ITGB2 PRODH GRIN3B CDH17 RACGAP1 LONP2 HLA-DOA PTPRK CELF6 TGFB1I1 BIN1 CAP2 PFN2 PGF NDUFA13 TRIM62 PHACTR3 STOX2 HAUS7 STK32C UTP14A CAPN13 KRABD5 NEU4 SMPX CEACAM5 CBX7 PILRA MEF2C LY6K KIAA1614 UBAC2 NQO2 ABL1 DNLZ PC GRIK3 MRPS28 NOS1 CIAO3 TMEM161B FAM178B FES PLEC DNAJC18 ROBO4 PHLPP2 HDAC7 LYNX1-SLURP2 MRPL11 ZFYVE21 MMP17 CCRL2 HIPK3 PROZ SMAP1 TRIM55 TLN2 SYT16 RAD9A TACC1 GPM6A NR0B2 UCN ST6GALNAC6 LPP SCUBE1 SCNN1D KCNH7 KCNK4 CSF3R DLEC1 SGO2 PPP1R14B TBC1D1 SMTNL1 RPTOR ADAMTS4 CHIT1 NUPR1 GTSF1L SLC16A8 PRDM2 MYEOV TTN UMOD TMEM52 KRTAP5-5 SSTR5 CARTPT COL1A1 DNAH17 GPNMB CCDC160 ZNF550 CMYA5 AKT1 SLC43A3 MYRF BLCAP ZNF175 MPDZ STIP1 FMNL1 FLT4 ATP1A3 NCKAP1L ISM1 CYP2W1 LPAR6 MTX1 SLC4A2 JMJD4 FADS6 CPNE7 ZNF574 HYDIN INPP5J EVL EHD1 AFF2 APIP TGM5 TXN2 CPNE6 UBXN6 OSBPL5 LILRB4 NDUFAF3 PRKCD OR6X1 SH3TC2 SAMD4A CLPTM1L RIMKLB ADA2 DGKQ CSF1 RASSF5 DTNA PLBD1 GLB1L2 PDHA1 BICRA MYO1F NDRG4 EGFL8 DDX54 CILP2 NSMCE4A GLI3 VSIR BEGAIN DNASE1L2 NPLOC4 CSNK1E PLCXD3 DENND2D MOCS1 PARVB C5AR2 ZMYND10 NR2E3 SUMF1 FBXL22 CFAP99 CCDC34 FBN2 KAT8 SHBG ERBB2 PANK3 PNKP DNASE1 RNF112 NCF4 FCN2 GRAMD1B SNX33 ZUP1 VEGFA IFITM5 CCDC180 TNNT2 ELMO1 C17orf75 C11orf96 PRPF31 FSCN2 TIMM17B IL21R SH3RF1 ARL5C S1PR3 FAM217B CRYBB1 SASH1 CACNB3 CPSF1 FCER2 HDAC2 RAB35 FBF1 PSMB9 CLN8 RAPGEF6 NADK AZIN2 SLC47A2 NLRP9 MMEL1 NLRP3 PARP11 SLC8A2 BAIAP2L2 FKBP4 TMIGD3 DHRS9 DLGAP2 FGF1 FAM53A IL2RB GPRC5A GSS ATAD3C SLC22A1 BAHCC1 PRDM16 CARMIL2 SLURP1 NMNAT3 FAN1 FGR LTA PLEKHJ1 TRARG1 GEM DIXDC1 GALP SLC39A4 PLCD1 DEFB123 TRIM31 RIN1 LTBP3 RAB4A PTGDS STMN1 PHYHIP MALSU1 TTC12 PSME3 GPR78 SYBU HOOK2 ZNF626 TNNC1 HNRNPAB ZNF197 PALM2AKAP2 UBASH3A PROSER3 TK1 DYNC1LI2 ARHGAP40 HTR1D TALDO1 STK3 DZIP3 GAB1 SLIT2 BMP7 FRMD1 RAD51D NUBP2 ARHGAP45 SNTG2 EPHB6 JAKMIP3 CSGALNACT1 STON1 SLC25A34 GALNT14 NLRP11 TTC39A MSN MSRB3 ERGIC1 ACACB PLA2G2C RNF19A COL6A2 SYNPO2L AKT1S1 AZU1 AZGP1 CLTB SEZ6 CHGA FANCB CLEC4A PARVG KRT77 FLII PRTN3 GGACT SEPTIN4 OGDHL IER5 MAST1 CCDC88B CCSER1 LSP1 BRF1 IQCN OLFM3 MTIF3 SCN4B PLCH1 GNMT OSBPL1A NKIRAS1 RGS1 ZDHHC11 ANKRD24 JAML SLC13A5 ASGR2 DHX40 PCBP3 SIGLEC6 FBXL4 CHTF18 OVCA2 NRXN3 MARCHF8 PTGDR LAMB2 OR52B4 SORBS3 NAP1L5 APOL3 KCNJ12 ZNF132 RAB17 CDH4 ATG16L2 HTR3A TBC1D30 RNF13 APMAP LLGL2 QPRT GRAMD4 DNAAF3 GJD4 C2orf92 GJB3 DEFB118 SSC4D TUBGCP3 PIWIL1 PLP2 B4GALT2 SAMSN1 C2CD2 PCYT2 APOBEC3H JPT2 MRC2 TRIP10 SSTR3 IL11RA EXOC7 ZNF354B SYT12 NAGK LGALS3 ABTB3 SHMT2 SCML4 EIF3G SH3BP2 SYTL2 HOXC6 IL13 GAA ZNF517 LYRM1 CLIC5 CIRBP NRP2 SSH3 PLS3 SLC6A19 NBEAL2 S100A10 MSR1 MARVELD1 EIF2B3 WT1 GRIFIN POLR2F NUP43 WBP2NL MRPS22 MICAL2 HTRA4 ZNF496 ZNF518A PGGT1B PRLR KATNAL1 LY9 DTX1 BCAR1 PCDHGA5 ECE2 GLI4 THAP1 PRKD2 SH3BP4 SEPTIN11 PPFIBP2 RALBP1 KRT72 RPL17 MRPL3 KCNAB2 ITIH1 ZGPAT RAP1GAP RPL24 PAN2 HEG1 ZNF273 PCDH12 CCDC9 ALCAM DBH PFN3 PSEN2 LRP2BP ETV6 THEM6 ACTC1 LPAR5 MYOM2 HOXA3 MYADM TIE1 UXS1 CDKN1C ARRDC1 CNOT12 TSC22D2 POLN CNNM4 UGDH POU2F2 DUS2 MPP1 BRD4 SPTB SLC39A13 CABIN1 ESRRB CLCNKA MCC CSMD1 GAS2L3 NTHL1 CDKL1 DYNLRB2 C4orf54 CX3CL1 CYB5R3 NNMT ENO1 HOXA9 PAPSS2 FOXH1 IHO1 F10 PWWP2A DDR1 VASH1 IQGAP2 DDX25 POMT2 CTIF PRKN CD63 RPS15A IGF2BP2 CST6 C19orf33 SNED1 FGFR2 HRH1 RTP3 SH3YL1 CRIP2 TAGLN RHOBTB3 WNT7A DCHS1 TREX2 FOXP1 ZNF436 CCN5 CYB5R2 CLCF1 MPZL1 LMNA RAVER1 COL20A1 MCU PTPRCAP EHF GRIK5 IGFBP4 EN1 HTT TG SFTA3 SIRT6 SLC3A2 FXYD1 ZHX3 PPM1F NEDD4L RSPH14 GPAA1 ACVRL1 MTSS1 CDHR2 COQ3 FAT3 DENND3 LAS1L ANKRD6 ADCK5 CENPI SPRTN GPR19 NLRX1 BCAR3 GALE GRN MSRA RXRB HRAS PSMD6 PTPRE PSMC5 CEACAM18 NECAB2 AGTRAP ZNF304 TRPV4 EHHADH ZBTB9 CUL9 CCR3 DENND1B SLC12A5 NLRC3 ZIM3 HPCAL1 PLD1 CYTIP CLEC4M SLCO4C1 PADI3 TNFAIP2 TMPRSS3 TUBA1A TOP1MT PLA2G2A EXPH5 SFSWAP MBNL1 DRC5 UBR4 KIF15 MAP4K4 PCDH17 ZNF608 THBS1 ZNF490 CHRNA3 TRPM8 PDE3B VPS35L KIF1A NKD2 PLK5 USP48 TYRO3 TMEM132D C1orf232 EFCAB6 TXLNB SACK1B MAPK8IP1 SLC6A12 STARD10 IQCC NLRC5 ARHGEF10L GLYCTK DNAAF5 ASPSCR1 ZBTB16 RIOX1 PTPRF FADD KIAA1755 CBX5 NDUFAF1 ACSS1 DPYSL3 GNAL STEAP2 KLHDC2 RASGRP3 ELN CELF3 GPC2 FHAD1 RNF145 TMC5 COL11A2 LRRC41 NRN1L SLC32A1 PRPH AGAP2 FXYD5 IPCEF1 KIAA0513 PEAR1 TRABD MCTS2 ICAM3 MKRN3 MFRP ILRUN KCNQ4 PPDPFL CLCN7 AQP1 GSDMD MEIS3 IVD MST1R PIK3CG PMPCA S100A13 SEPTIN9 MROH1 UNKL C14orf180 ANXA2 FANCA BTNL8 ASB10 KCNT1 PRPF3 PLCB2 SEPHS1 ADH5 PAK6 PAPOLA HEYL SPATA13 WWP2 PHAX MFAP2 TMEM209 POU2AF1 BCR DGKD RGS20 CNBD1 SLURP2 F2RL2 RETN RNF123 MATK APC DPP6 MED15 RPL7 TMEM108 GDAP1L1 TRAF3IP3 CLIP4 PCDH19 SH2D7 SMARCAD1 RAB13 KRTAP16-1 GPIHBP1 CTBP1 ZP1 USP2 RAD52 BSN LMF1 ARHGAP27 ZNF184 VAV3 TRIM2 KTN1 SPARCL1 KCNS2 APOOL COX4I1 BAZ2B CRACR2A PNPLA2 GGT6 CTNNB1 SVOPL SUSD2 CETP OSR1 PCDHGA12 STRA6 SLC37A2 NCS1 GCNT1 PCMT1 C3orf52 CLDN18 PTMS NAALADL1 ANKRD39 TNRC6B BTBD3 LARGE2 SYCP1 NME8 OR6T1 BANF2 KLHL3 NLRC4 KCNQ2 DNPEP RFTN2 FHL1 CEACAM8 CLSTN3 ATP2C2 ATP5MJ FAM216B ADORA3 CS HDLBP GJB1 CORO1A HAPSTR1 ARHGEF2 PHYH PUF60 SPG7 NR2F1 HM13 SZRD1 COL18A1 ATF6B SLC25A10 VMA22 PCDHB9 SMARCA4 SYT8 GRAMD2A SLC12A4 LDB2 LMO4 TBC1D14 ZFAT FHOD1 CCDC106 CTNNBIP1 SLC52A2 ARHGEF4 CD300E CD6 KAT5 BTBD6 NECAP2 SCNN1A ZDHHC19 MX2 BANK1 NOL4

Column: 42003_2026_10698_MOESM10_ESM.xlsx-Supplementary_Data_7-Unnamed_12
Genes (214): MAST2 MYO18A DXO SLC16A3 ZBTB46 CARD9 HGS DPT FSCN1 SCYL1 OBSL1 DNAJB1 ANO1 MIEN1 GRB7 PPFIBP2 LIN37 SLC12A7 KPTN SF3A2 TRPV4 NCKAP1L MROH6 ABCB9 SGSM3 DDX41 ZBTB16 NOL12 PLAGL1 PRKCZ ING5 CD6 CKB MYOZ1 RAI1 STYK1 YIF1A ACTN1 IKZF1 ADTRP MXD3 TONSL SGCA TPST1 KAT5 MAMLD1 NYAP1 TIMP3 PPP1R35 MNMIP1 NEURL1 IKZF3 ANKRD11 FMO1 CCDC167 PLXNB1 FST NTM PIP5K1B RAD9A RAB24 TXNRD2 SHISA4 KCNA3 GDF15 RHOBTB3 ATAD3B HLA-DQA2 PLEKHH3 KLF2 AK1 IRX5 GTPBP2 DPP3 MAP3K11 SPOCK2 ARHGEF19 EVA1B FBXO44 COASY TOP3B PPP1R16A PIDD1 ENO1 TMEM151A CYB5R3 CD28 HMBS SCN1B BTN3A1 RUNX3 NFIL3 NT5DC2 STAMBPL1 GTF2IRD1 PILRB UCKL1 TECPR1 GTF3C5 SGK1 THOC5 FRMD8 JUN PTMS NCDN PAX5 FAM78A ITGA6 ADAM19 PSMB9 HLA-DPA1 RHOC AOAH MPST ARNT2 KAZN CPSF1 BATF GMPR WDR54 HSPA1A VASN CALML5 JAM3 TUBG2 IFT140 PARP11 ADAM12 RNF207 LZTR1 TOM1 EXTL1 PNOC HLA-DMB KRT15 C8orf82 TMC8 CELF2 ETV4 HLA-DOA ZNF205 HLA-DOB HOXA5 ZNF74 ERRFI1 HOXA6 DPF2 TMEM181 ATP8B3 KRT86 CDK5RAP3 CEBPB TBC1D8 NXN SRR DCAF15 CDK15 HOXB2 EEF1D RAC2 ZBTB17 CA11 SEMA4C RAP1GAP IPCEF1 FSCN2 LGALS7B SPTBN2 CENPW FAM169A LMOD1 SRRT AKR1C3 TRAF3IP3 ENTPD1 FGF11 A4GALT CD101 TCEA2 STARD3 TXN2 BCL2L14 GGACT SNAPC4 RALGPS2 HSPA1B MYRF AGAP1 GAPT CLEC7A IRF4 CENPT DDIT4 CXCR5 ARHGAP15 DYNLT1 RCOR2 ID1 CLEC10A REXO1 LCK LTBP3 SKAP1 PRRX1 NR1D1 TG GUCY2C SERPINB9 MGAT3 VPS28 CHI3L2 ZNF608 NDUFS8 CACNG8

Column: 42003_2026_10698_MOESM11_ESM.xlsx-Supplementary_Data_8-Unnamed_1
Genes (184): IRF4 FSCN1 IRX5 GTF3C5 DCAF15 CLEC7A SRRT NDUFS8 FKBP4 ZBTB16 BATF ACTN1 GTF2IRD1 AKR1C3 A4GALT HOXA5 RAD9A HMBS SPTBN2 JAM3 ZBTB17 MYOZ1 TBC1D8 CA11 VPS28 EEF1D HGS HLA-DOA HOXA6 KAT5 NT5DC2 TOP6BL GDF15 SF3A2 DDX41 ANKRD11 IKZF3 TONSL LZTR1 CLEC10A PRKCZ CD6 FSCN2 EXTL1 CD101 COASY MEIS2 SCN1B DPP3 PLXNB1 JUN ADAM19 HLA-DMB ATP8B3 CHI3L2 DXO HLA-DPA1 PLAGL1 YIF1A CXCR5 KAZN CD5 NCDN TXN2 ID1 RHOBTB3 CARD9 SLC2A5 KLF2 IFT140 TOM1 CDK5RAP3 ABCB9 RAC2 CD28 ZNF74 SRR CALML5 PNOC MICAL3 SLC12A7 GTPBP2 TUBG2 KPTN TG FMO1 SKAP1 TRPV4 GMPR TOP3B PIDD1 SGSM3 DYNLT1 ARHGAP15 PAX5 FRMD8 AGAP1 SERPINB9 DNAJB1 MPST IKZF1 ITGA6 FST CAPS SGCA TIMP3 MAP3K11 SPOCK2 DDIT4 SGK1 ZNF205 MAST2 GRB7 MGAT3 RAP1GAP KRT15 NTM ETV4 MNMIP1 DPT RAI1 TRAF3IP3 MAMLD1 KCNA3 BTN3A1 MXD3 TPI1 CPSF1 AOAH NOL12 LIN37 SLC16A3 PARP11 BCL2L14 UCKL1 PPFIBP2 CYB5R3 TPST1 TXNRD2 NCKAP1L PIP5K1B EVA1B ANO1 RALGPS2 DPF2 AK1 PSMB9 ADTRP STARD3 SEMA4C CENPT ADAM12 CEBPB OBSL1 ARNT2 PRRX1 CKB NFIL3 MYRF LTBP3 LCK PRPH CELF2 HLA-DOB TCIRG1 IPCEF1 SNAPC4 GUCY2C THOC5 HOXB2 RUNX3 ENO1 ENTPD1 TCEA2 SCYL1 EYA1 STYK1 AUTS2 KRT86 LMOD1 NEURL1 PLEKHH3 FAM169A PTMS

Column: 42003_2026_10698_MOESM12_ESM.xlsx-Supplementary_Data_9-Supplementary_Data_9_List_of_primers_used_for_qPCR_amplification
Genes (9): AK1 CAPS SDHA LYNX1 FKBP4 MEIS2 TPI1 HOXA5 ID1
